Paper: PMC3848326
Gene lists read by software from the paper's tables and supplementary files (Rummagene). Names were converted to human gene symbols, whatever the organism studied; row order is not kept.

Column: v1.xml-Table_1-TLR
Genes (10): TLR3, TLR1, TLR6, TLR5, TLR2, TLR4, TLR8, TLR9, TLR10, TLR7
